Paper: PMC11085868
Gene lists read by software from the paper's tables and supplementary files (Rummagene). Names were converted to human gene symbols, whatever the organism studied; row order is not kept.

Column: nutrients-16-01316.nxml-Table_2-Gene
Genes (52): ACTG1 ACTN4 ALB ALDOB ANPEP AOC3 ARG2 CAPZB CPS1 DES DPP7 FBN1 FCGBP FLNA FLNB FLNC GPD1 GSR GSTM3 HPX HSP90B1 HSPA5 HSPA9 IGH ITGB1 KHK KRT19 LAMC1 LCP2 LCT LGALS3BP MUC2 MYO5A PEPD PGK1 PRDX1 PRDX4 PSMA1 PSMA3 PSMB2 PSMB4 RAB1A SCIN SERPINB1 SERPINB6 SOD1 SOD2 TNC TPI1 TUBA1C TXNRD1 VDAC2
